Paper: PMC12897642
Gene lists read by software from the paper's tables and supplementary files (Rummagene). Names were converted to human gene symbols, whatever the organism studied; row order is not kept.

Column: ijms-27-01305.nxml-Table_2-cfDNA_Mutations
Genes (9): POLE ATR BRCA2 TP53 TSC2 MED12 PTCH1 BRCA1 JAK2
